Gene lists read by software from the paper's tables and supplementary files (Rummagene). Names were converted to human gene symbols, whatever the organism studied; row order is not kept.

Genes (567): EDN2, RIF1, ERO1A, UHRF2, FDXR, ANKRD12, FHOD3, TMEM216, BPNT2, VASN, SINHCAF, DHRS9, TP53I3, NEDD1, CMTM3, SIKE1, REL, IL32, RORA, CADM3, ARHGAP31, BACE2, THNSL2, P2RX1, ZNF107, MAP1B, SLC6A17, MVK, SORT1, UTRN, TXNIP, OLFML2A, TNNT1, UBE2W, TBC1D8, CHD9, KDSR, FAM117A, BTBD10, ARRDC4, PIK3C2A, SULF2, LAMB2, HR, NETO2, AMER1, CST3, PGF, DENND5B, RAB11FIP2, CNKSR2, SFT2D2, DNAJC16, MXD4, NTRK2, TCN2, COL9A2, GAS2L3, MSRB3, PGGHG, MARCHF4, ZNF706, MIS18BP1, CCSAP, SLC67A1, ARFGEF3, KIRREL2, B3GNT5, KIAA1755, ETFB, NAV2, PIP4K2C, CDC23, ITGA10, SCN9A, CLEC3B, NFU1, LZTS3, IFI27L2, PITPNM3, BPI, TRAM1L1, JAKMIP2, SYDE2, CPM, PHLDB3, ENTPD7, CD2AP, TENT5C, ERG28, DNASE1L1, CBL, AFAP1L2, CASP8AP2, PTBP3, PLPP3, PIR, TMPPE, SCARB2, FABP4, TSPYL4, FCGRT, CAVIN3, SPHK2, SHISAL1, DIAPH3, XRCC2, TIE1, GPC6, GABRQ, SPATA20, KIF14, AMOTL2, NTNG1, NPTX1, ARAP2, DOP1B, BRCA2, GPSM1, CEP290, GLOD4, EIF2AK2, RAB3B, NUDT14, MME, MMAB, KNL1, FADS2, ADAMTS1, CHD1, DUSP22, DUSP4, SLC8A1, AMPH, RNF215, JMJD1C, DSP, GCH1, TCP11, L1CAM, ADAMTS2, PDP1, USP34, PDZD7, RNF43, CNTNAP2, TPD52, COX7C, VPS50, UGT8, CENPE, CNOT9, NEGR1, REEP2, ZNF292, CLEC11A, POMK, PLD3, USP38, DDAH1, ZBTB10, MPZ, RABL6, SCAND1, CARNMT1, CDK19, LEPR, STEAP1, VPS13C, NEFL, MYO3A, PTGFRN, SOCS4, KCNQ3, TULP3, SYNE2, SRSF12, PHIP, ZNF92, ISOC1, B3GLCT, CBFB, FHIP1A, SCNN1D, F2RL2, CD55, MYOCD, USP22, MPP7, SMC4, WDR47, SOD3, DDIT4, GDF15, ADIPOR1, MYH15, GHDC, PHLDA2, ANO1, BBC3, TLCD4, ZHX1, SOS1, CD96, QSER1, PDE3B, MVD, LIPH, MCAM, DGKH, RPA1, RTCB, DCLK1, KRT79, SLC16A5, RAB14, TMEM41A, FGF19, LRRC17, GMFG, C1orf21, AFDN, PPDPF, DHRS3, FBLN2, USP37, RASA2, SAMD5, GDF6, ITGA11, IFNAR1, TEX15, EMID1, FAM169A, ACTA2, OTUB2, LIMD2, SKIL, TGOLN2, PTCHD4, MOB3B, AFF2, MYL4, CLU, THBD, ACVR2B, KPNA1, KLHL28, SAMD9, CHCHD10, APOOL, CCDC186, MTMR12, ZFYVE16, DEPP1, EDIL3, ADGRG6, ALCAM, EIF4E2, ZEB1, LPL, MCOLN3, CUL3, COX15, S100A13, ADCY2, PRKDC, IPO7, PARVG, ARL5B, MYPN, DGCR6, ITGA9, B3GAT3, MAP9, PCGF5, CRYBG3, CKAP5, PADI1, DUSP7, IL1B, LTN1, RALGPS2, S1PR1, ADAMTS13, KLF12, TPT1, FKBP10, ALMS1, LIPG, ALDOC, PRRG4, RAPGEF2, KIF20B, SLC1A7, KRT15, TMEM245, FGF5, PCSK1N, GREB1L, BRIP1, PLA1A, SLC39A4, WDR36, FAT3, MMGT1, SLC27A1, ARL5A, SNCG, RELN, FAM120A, OPLAH, CFDP1, SLC12A8, ANGPTL4, MOB1A, GGT5, ATAD5, PPIP5K2, NSG1, NLN, IL2RB, ELOVL7, BBX, LCTL, ENPP2, DECR2, PYROXD2, TBXAS1, EI24, ARPC3, KIF21A, RAB37, EPHX1, CTSL, PAPPA, TMEM64, CDK15, ADD2, NIPAL1, DHCR7, PDPR, VCAN, PLAAT4, EPN1, KRT3, VANGL1, PARP11, TRPV2, SEMA5A, TM4SF18, VWA8, LIMK1, BDKRB1, KLHL15, FOSL2, SYT14, YTHDF3, SCML2, BLTP3A, ROCK2, LRRC8C, BMP6, DDX47, THRB, IL1RAP, CRACD, LSS, SYNGR1, PTCH2, SREK1IP1, AKAP5, CHPF, MARCHF1, INSIG1, TMEM71, SERPINA5, TTC21B, CA10, HCFC2, EPG5, EBI3, TMEM204, ASTN1, AIDA, CRTC1, NUP210, FAM111B, SPTBN2, NR1H4, NIPA1, GSTZ1, PHF3, SYTL5, CEP162, USP9Y, TKFC, C19orf33, PWP1, SPOCK1, SLC22A17, ELOVL2, SLC14A1, KRT4, CTSE, TINAGL1, ZCWPW1, RASGRP2, DHX15, ATP11B, SLC7A8, TIMP3, CTSS, SPAST, PROSER1, EMB, ITGA8, LCOR, MMP11, KCNH1, NOS1, SYT9, HOOK3, LRBA, ATP13A2, UBA6, SLC7A6, METTL22, TNS1, SPIDR, ZG16B, ANAPC1, TNFSF9, FGFR4, COG5, MEST, RASSF3, CLCF1, EEA1, SMPD1, VPS13A, COBLL1, CPLANE1, HMGCS1, CD14, RFTN1, VIT, TMEM156, SFMBT2, NRIP1, SCAF11, SMC2, ENPEP, PIP5K1A, STK26, CEACAM19, AGO2, ADGRG2, PLCB1, SENP7, AFF3, DUSP15, MSN, SEMA3C, C16orf95, ALG10B, GAMT, PIK3IP1, PTPRH, BDP1, PLPP2, PDE10A, MED13, F10, SLK, COPZ2, PRRX1, ENPP5, NDNF, CEACAM1, MBNL3, AKAP9, IQGAP2, FTL, VEGFA, TNC, CLIP3, VPS41, ZNHIT6, AGFG1, FDFT1, PLAU, BMP2K, CERCAM, BTG2, NIPSNAP3A, TMEM187, QSOX2, KLHL8, HHIP, IGSF3, LAMA1, N4BP2, FER, PROCR, ZNF521, ZDHHC23, STAG2, NOLC1, PPM1E, CENPF, LAMA5, OLFML3, LAPTM4A, ATP11C, PGLS, ANGPT2, FMOD, TUBG2, GAA, CTDSPL2, CEP152, LMTK2, JUP, SLC1A3, PRKCQ, CLSTN2, ACCS, BRWD1, GLIS1, LY6K, LDOC1, TP53INP2, WDR17, ASPM, PRKAA2, MORN4, YAP1, SGMS2, ITGB4, BLTP3B, PRKCH, SESN2, MRPS27, FAR1, PGAP4, POLD4, ECM1, REEP1, IDH2, ZBTB41, DHRS2, MYO5C, MAP4K5, PDS5B, KAT2B, ELAVL2, PMAIP1, RANBP2, CLDN12, ANKRD13A, PPIG, TMEM272, CDKN1A, COL9A3, PTRHD1, ZNF441
Column: MCB.00626-16_zmb999101512sd3.xlsx-shCDK19_DMSO_vs_shCTRL_DMSO-Unnamed_1
Caption: Supplemental material

Genes (352): UGT8, AGFG1, ANKRD13A, UBE2W, SYDE2, REEP1, GLOD4, FAR1, VPS50, COBLL1, ZEB1, TGOLN2, DOP1B, NIPSNAP3A, DUSP7, EI24, SEMA3C, EPG5, SMC4, PARP11, SINHCAF, PRKCH, KLHL15, PDPR, FHOD3, TLCD4, CKAP5, RORA, MBNL3, IL32, RIF1, AKAP5, AKAP9, PTBP3, ZNF92, PGAP4, USP37, PRKAA2, SOCS4, ADAMTS1, HCFC2, EEA1, VPS13A, YTHDF3, FOSL2, KCNH1, PDP1, MSRB3, NOLC1, ZNF107, ZHX1, BACE2, PROSER1, POMK, LRBA, USP34, CENPE, ELAVL2, ZNF706, SFT2D2, STAG2, ANAPC1, BDP1, ACTA2, CCSAP, VPS41, RASSF3, SPIDR, PRRG4, AFDN, ALG10B, MARCHF4, DDX47, SOS1, CENPF, ATP11C, UHRF2, USP9Y, SKIL, ZNF292, AIDA, DIAPH3, CNTNAP2, CD2AP, PTGFRN, TMEM41A, SPAST, TEX15, PHF3, DNAJC16, FHIP1A, SLK, ROCK2, PAPPA, PPIG, B3GLCT, CDK19, YAP1, ZNHIT6, ARFGEF3, CD55, SGMS2, MARCHF1, N4BP2, RAB11FIP2, GPC6, TMEM216, PWP1, PDE10A, KNL1, UTRN, SAMD5, TNS1, VCAN, THBD, TMEM64, ATAD5, DHX15, ARL5A, SENP7, SYNE2, PPIP5K2, KAT2B, ELOVL2, MPP7, MEST, STK26, KDSR, PDS5B, NOS1, EDIL3, CLCF1, COX15, MMGT1, SHISAL1, TMEM245, QSER1, CRACD, DENND5B, PHIP, ZDHHC23, SIKE1, GCH1, CNOT9, PMAIP1, IDH2, SPOCK1, NLN, SLC6A17, MED13, SFMBT2, CLDN12, RPA1, LRRC8C, TMEM272, ARAP2, NIPA1, NTNG1, VANGL1, CEP162, MAP4K5, LAPTM4A, MOB1A, PRKDC, AMOTL2, AMER1, KIF14, CNKSR2, UBA6, SEMA5A, ANO1, LCOR, CTSS, NUP210, NTRK2, PPM1E, VWA8, DDAH1, CHD1, NDNF, TNC, NPTX1, MME, LEPR, FER, ELOVL7, MYOCD, RAB3B, MAP1B, TSPYL4, SCN9A, SCAF11, NIPAL1, MYO3A, USP22, ARRDC4, ENPEP, NFU1, ALMS1, IQGAP2, CRYBG3, CDC23, AMPH, SPTBN2, ALCAM, VPS13C, WDR47, KLHL28, RFTN1, FAT3, TMEM71, ASPM, ATP11B, EMB, BLTP3A, WDR36, DSP, BRIP1, SORT1, ADAMTS2, DCLK1, KLHL8, CPLANE1, QSOX2, COG5, KPNA1, OTUB2, BBX, USP38, SYT14, ANKRD12, SLC7A6, FGF5, PRRX1, B3GNT5, PRKCQ, RASA2, PIP4K2C, BMP2K, CBFB, PIP5K1A, ENTPD7, MAP9, CPM, ZFYVE16, KIF20B, S1PR1, STEAP1, IL1B, BDKRB1, TPT1, CCDC186, MSN, TMPPE, NEDD1, SLC1A3, CUL3, BPNT2, ZBTB10, ISOC1, IFNAR1, SLC8A1, MTMR12, ZNF441, MCAM, KIF21A, ARL5B, BRWD1, XRCC2, PIK3C2A, SRSF12, TPD52, GREB1L, ADCY2, AFF2, CBL, WDR17, FAM111B, ZBTB41, NAV2, ZNF521, TXNIP, CHD9, SMC2, MYO5C, PLCB1, CASP8AP2, RANBP2, RTCB, LTN1, BLTP3B, MORN4, LMTK2, RELN, CDK15, PITPNM3, MRPS27, AGO2, RALGPS2, RAB14, PDE3B, BRCA2, SYT9, ADGRG6, CARNMT1, CTDSPL2, ITGA9, MCOLN3, JMJD1C, ADD2, DGKH, SCML2, LPL, LAMA1, KCNQ3, SCARB2, SREK1IP1, GAS2L3, SAMD9, ADGRG2, REL, NRIP1, PCGF5, ACVR2B, HOOK3, C1orf21, MOB3B, EIF2AK2, TIMP3, ARHGAP31, IPO7, TRAM1L1, FAM120A, MIS18BP1, TENT5C, ERO1A, CEP290, IL1RAP, NEGR1, GABRQ, NETO2, AFF3, THRB, APOOL, KLF12, FAM169A, CEP152, IGSF3, TTC21B, BTBD10, ADIPOR1, RAPGEF2
Column: MCB.00626-16_zmb999101512sd3.xlsx-shCDK19_DMSO_vs_shCTRL_DMSO-Unnamed_4
Caption: Supplemental material

Genes (215): CMTM3, PTCH2, CEACAM19, SULF2, EIF4E2, SLC27A1, ITGA10, HR, MMAB, PHLDA2, ERG28, RAB37, GHDC, CLSTN2, BPI, PLPP2, TBXAS1, PADI1, TMEM204, TNNT1, KIAA1755, FTL, LAMA5, TMEM187, PLPP3, TCN2, TUBG2, EMID1, COL9A2, CTSE, F10, CRTC1, TP53I3, MVD, KRT79, NSG1, ACCS, POLD4, AFAP1L2, MPZ, DUSP22, PTRHD1, CAVIN3, NUDT14, RASGRP2, ANGPTL4, TIE1, FMOD, DHRS3, CA10, REEP2, CHCHD10, FCGRT, ETFB, FGF19, RABL6, S100A13, EPN1, FABP4, DNASE1L1, LIMD2, GAA, OLFML2A, ATP13A2, PIR, KRT4, GAMT, DEPP1, CST3, BTG2, CADM3, DUSP15, JUP, GPSM1, TKFC, SLC16A5, LY6K, ENPP2, SLC67A1, C16orf95, NR1H4, PGGHG, FGFR4, LIMK1, C19orf33, SYTL5, PGLS, LDOC1, OLFML3, PDZD7, ZCWPW1, SLC22A17, CLU, DECR2, ARPC3, CTSL, B3GAT3, SPHK2, TM4SF18, ZG16B, FBLN2, METTL22, PHLDB3, PLAAT4, MXD4, TMEM156, MMP11, GDF15, DHCR7, CD14, DDIT4, PTPRH, MYL4, F2RL2, ITGA8, CERCAM, KRT15, VIT, PLA1A, CEACAM1, PROCR, CLEC3B, RNF43, LIPH, LZTS3, HHIP, KRT3, PLAU, INSIG1, ENPP5, ITGA11, SCNN1D, SLC12A8, FDXR, GGT5, COPZ2, LAMB2, ANGPT2, OPLAH, VASN, SERPINA5, CHPF, GDF6, SESN2, L1CAM, MVK, SLC7A8, GLIS1, ADAMTS13, FKBP10, SCAND1, GSTZ1, EBI3, P2RX1, FAM117A, COX7C, CLEC11A, ITGB4, PARVG, PGF, CDKN1A, DGCR6, HMGCS1, PLD3, CLIP3, GMFG, DHRS9, PIK3IP1, ECM1, SYNGR1, MYPN, RNF215, PCSK1N, SLC14A1, COL9A3, PTCHD4, EPHX1, THNSL2, LSS, NEFL, KIRREL2, DHRS2, VEGFA, BBC3, ASTN1, SPATA20, TRPV2, TBC1D8, DUSP4, TP53INP2, TNFSF9, BMP6, PYROXD2, FDFT1, SNCG, MYH15, IL2RB, ALDOC, TINAGL1, FADS2, SLC1A7, LRRC17, SLC39A4, PPDPF, LCTL, SMPD1, LIPG, EDN2, CFDP1, SOD3, CD96, JAKMIP2, TCP11, TULP3, IFI27L2
Column: MCB.00626-16_zmb999101512sd3.xlsx-shCDK19_DMSO_vs_shCTRL_DMSO-Unnamed_7
Caption: Supplemental material

Genes (1891): PCF11, ITPR2, PDS5B, RCCD1, MED7, HMGB1, TUBGCP3, EZH2, NPEPPS, TMX1, CENPI, CDK1, PRKAR1B, SFXN2, HSPA8, UCHL5, RFX8, GPD1L, DNAJC13, USP14, WDR11, KCTD9, MCM10, DYNC2I1, ATP6V1E2, METTL14, TTC33, BUB1B, CYP2U1, PEX7, SFRP1, TOP2B, STX7, ARL6IP6, RAD17, ENOX2, CDCA2, ATP11C, POLQ, ANP32E, CRLS1, AFG2A, UBP1, NUP58, KIF11, VPS29, DHTKD1, PHTF2, APOLD1, MPHOSPH9, DMXL1, TTLL5, ALDH7A1, NOP56, SLC25A40, LANCL1, CLYBL, TTC27, TTLL1, TARS1, SUCLG2, NCR3LG1, SMC4, FANCM, TRIM33, DCAF16, FKBP14, DBF4B, SMARCA2, TMEM65, TMEM50A, CC2D2A, RNF157, PRKD3, MACF1, CLASP1, ZGRF1, THADA, CCDC136, TCEA2, OAT, STARD8, ST3GAL3, DDX60L, VMA21, DPM1, EEF1A1, EPB41L3, SAP30, MYC, IQGAP3, TECPR2, EMB, HMGCL, UTRN, TLCD4, GCFC2, TFRC, EFHD1, ITSN1, AZIN1, CYB5R4, FAM199X, ANKRD36, ERLIN1, ERI1, CD109, ADCY3, PPP1R3E, PCBP2, MYBL1, TRAPPC8, ERCC6L, CFAP44, DHFR, LOXL2, NUP133, MND1, CCDC57, ELOVL5, PRKAA1, ADAMTS9, KIF20B, CDC42BPA, CAP2, LARS1, ATP8B3, DEPDC1, NMNAT1, EEF1AKMT2, TIMM17A, PRKAR1A, PRKD1, SEPTIN6, NIPSNAP3A, HDAC4, RBM12, TMEM123, PRDM5, KIF4A, HEXB, RANGAP1, TRIM37, HGSNAT, HPSE, TAF9B, TUBE1, CCDC34, SYNC, ENPP1, PBRM1, CARS1, ACAD10, BAZ1A, ITPR3, PPP1CC, SLC25A15, ARHGEF10, DLG1, FAM111B, C21orf58, PPP4R4, LRRK1, GOLGA5, RBBP7, CAMK1D, PLXNA4, GSTCD, TTLL7, ACAP2, PPP1R21, HSP90B1, UGT8, RFX2, HLCS, NOS1, MARCKSL1, RAPGEFL1, CCNA2, ARHGAP11A, L2HGDH, CDC45, ERCC3, CDH4, CPSF2, NCBP1, SEL1L, PRDM16, RWDD2B, ATR, DDX46, CEP55, SHANK2, CDK19, PIK3C3, SLC9D1, VPS13D, UBE2S, DHX36, S100PBP, CKS1B, TACC3, CUTC, ZFP91, NEURL1B, PARVB, CEP350, PAPOLA, PABIR2, THOC2, CBFB, TPX2, PLS1, MEX3A, ATAD2, PTPDC1, SCAMP1, FAM20B, RAPGEF6, TXNDC11, UGGT1, SF3B3, ASPM, FLII, GNAZ, CHD1, SLC38A1, DTL, TRIM65, MNAT1, TMEM67, DSCC1, PEMT, ITGB3BP, ARFGEF2, SPAG9, STEAP2, FOXN3, CAPZA1, AGPAT5, H2BC21, CNTLN, MCM3AP, KRABD5, HIP1, SMYD2, ZNF536, NCKAP1, TMPO, KLHL22, CEP76, TAF15, BMPR2, INPP4A, AURKA, AFDN, CYB561A3, RPS6KA6, WLS, NUP153, ETFRF1, XPNPEP1, FN3KRP, CCDC82, NEK2, SHMT1, ARHGEF26, VAMP4, HSP90AA1, LSM5, WDPCP, SEC24A, EBAG9, ZNF318, H2BC11, DDB1, RAD21, RNF20, MYO19, TARDBP, ABHD2, ZRANB2, ASIC1, MVD, HMGN1, SCARB2, MPDZ, PGD, MTFR2, EEIG2, NGLY1, PCBD2, GNPNAT1, ADAM12, STS, GPR180, SHTN1, MAD2L1, AGPAT4, BRAF, YPEL1, DNMT1, TBC1D16, CUL4B, DNM1L, HDAC6, SRSF7, SLC7A6, IFT25, CA13, ARL5A, PAQR8, CAST, PFKL, STAG2, IQGAP2, HPRT1, MIA3, CACNA1C, ZMYM2, XKR5, ANKFY1, GINS2, SCOC, LEPROT, VPS54, PIGN, FBXW8, SQLE, ZNF266, DPP8, RPS6KA2, AP4E1, PLA2G12A, PM20D2, IPO11, LMNB2, CHM, MEMO1, BRD10, XYLT1, SRBD1, MBLAC2, BCAP29, ETFDH, SLC39A11, GRIP2, DENND4C, NUP188, RBBP4, EXOC1, CDK5RAP3, HSD17B7, GSTZ1, FIRRM, CLEC16A, CCDC18, MCM3, MORF4L2, VPS8, HIGD1A, MAGT1, PSMD14, CDC25B, ALG10B, NUDT18, PRKDC, RDX, PBX3, C11orf68, GATAD1, PEX3, TRABD2B, SUN2, RPGR, TMEM165, HSD17B4, CREB3L2, SRPRA, CYCS, CADM1, C6orf62, DOCK11, TCEA1, GALNT15, NPTXR, PARVA, HMGB3, ATF7IP, AIDA, TMEM181, ZFC3H1, AQR, VBP1, CDK5RAP2, BIRC5, CIP2A, MTAP, USO1, SPAG16, PAFAH1B1, SPIN4, RHBDL3, C17orf58, EXOC4, ATAD2B, PKNOX1, RASA1, MAGI3, COPG1, MIPEP, BRD8, NPL, HEATR5A, SNX5, CPLANE1, DCAF1, GNL3, TMBIM4, NDE1, MAN1A2, CEP83, TMEM158, EMC2, HNRNPA3, MCM4, RNASE4, TNKS2, CALU, NEMF, INTS13, NMU, ZNF587, CDCA7, STAG1, SIRT5, EIF2S3, AOC2, SRPK1, IGFBP3, CCNB1, STAT2, PNPT1, RAB11FIP2, EIF3A, TIA1, C14orf132, CDKN2D, DCAF6, RCAN2, TUBGCP5, TOP2A, PPP6R3, TESMIN, ZCCHC24, CEP70, IARS1, TICRR, STK4, DEPDC5, MFSD1, KBTBD11, TRIM59, SLC25A21, ALMS1, PRKCZ, MSMO1, PPFIA1, UBAP2, MTR, PHKB, NIBAN1, OSBPL8, UBE4B, NUSAP1, CAPRIN1, PHF14, CCNG2, VANGL1, ANKHD1, DHX57, CTDSPL, TWSG1, CYFIP1, SUV39H2, ARHGEF9, PSIP1, PDE3B, ZNF469, PLCB4, STK39, INTS1, ARMC10, TRAPPC9, ZNF594, ADAM22, RNF170, PDIA6, ABI2, LMBRD2, ZFAND4, SPDL1, MIA2, CCDC77, SAAL1, YLPM1, NSUN2, TBC1D22A, MYOF, SYNE2, MYCBP2, ITGA9, CEP135, DCUN1D4, ARSB, FAR1, ALPK1, SHISA3, CCT5, PRKAR2B, LMNB1, AURKB, YIPF6, ESD, SMIM19, VSTM2L, MYO5C, DNAJC10, COL13A1, METAP2, EXOSC8, ARK2C, HCFC2, STT3B, DNAJC9, LIN54, CALR, FMNL3, MINAR1, IMPDH2, PINX1, LYSMD3, POC5, GFM2, ARHGEF12, MATN3, COPS5, FBXO21, GSE1, PLA2G4A, ONECUT2, PPP6R2, WDR76, UBXN4, PRRG1, FBXO4, BDP1, ZWILCH, YTHDC2, ZNF706, LCORL, FAM161A, EIF1AX, ZNF185, DNAJB5, MCM7, CEP192, VWA8, EXOC6, NFYB, RBL1, ABCD3, OGDH, CEP20, MCTS2, SNX29, TTK, SMARCA1, KATNA1, SNTG2, KIF23, ERC1, DST, PRMT6, MTREX, ANAPC7, FRYL, FGFR3, NEK7, VPS13A, CNTNAP2, HMGN2, OSBPL1A, MLH1, BLTP1, WASHC4, GOLGB1, PDE9A, NCAPG2, MBTPS1, BBS7, APEH, NBAS, DNHD1, C18orf54, CENPK, RALGAPB, HABP4, JPH3, DBF4, GTF2A1, SUZ12, TMEM237, SRSF1, ATP6V1H, SGO2, ARHGEF17, PSRC1, AKAP7, METTL4, SNX4, BPNT2, WWC3, SDC3, EIF4G3, SAXO6, CTDSPL2, C6orf120, RMI2, BIRC6, PSPC1, ACACA, TNRC6C, GRIPAP1, ZDHHC23, MFSD11, WRN, AP3M2, ECPAS, MAD1L1, KNTC1, HS1BP3, INTS4, TENT2, NIN, PLSCR1, SCYL2, FASN, TTC13, NDFIP2, PASK, PLCE1, BAZ1B, FYRD1, CHORDC1, ABAT, LMF1, WDR41, CLASP2, SLC11A2, OPA1, ATRX, SLC30A9, ITGAV, STIP1, MTMR10, CENPF, MLLT10, MIS18BP1, CAV2, C5orf34, THSD4, KDM4A, RAB37, CENPA, PFN2, NUP107, TRAPPC11, MORN4, HSPD1, LYRM7, FANCD2, HACE1, NUP160, MVB12B, REV3L, MMS22L, SHPRH, MMUT, SPAG5, CCDC32, BORA, NOP58, C4orf33, USP40, ACLY, R3HDM1, TTC7A, N4BP2L2, PCYOX1L, SKA3, NBPF3, TIMELESS, NUF2, ITGA6, PRKCB, ZBTB2, PARP11, MTRF1L, WDR35, DMXL2, HYLS1, CCDC146, MED21, SLC35G1, LRR1, TLR5, SLC4A7, ATL2, EDEM1, KCNA6, GPD2, FDFT1, COPB1, NPR3, NOC3L, PNRC2, MMD, LARP7, CNTRL, MORC4, PLOD2, USP25, PACS2, TBC1D4, TMEM243, TRAPPC10, FADS1, SRP9, ARHGEF4, UBE2T, NSD2, POLE2, GALC, CABLES2, SEL1L3, SNRPD1, DIS3L, C1RL, KHDRBS1, ZNF75D, NEDD1, SAMHD1, MRE11, UBE4A, ANP32B, AKT3, STK11, LRRCC1, RAB31, GART, POC1A, MMP11, SNED1, TUBB4B, IFT74, PRKCI, XBP1, XPA, PKP4, DROSHA, ZC3H7A, NAMPT, NCAPD2, MRTFB, TTC3, MAGOHB, CDC5L, B3GLCT, SLC1A1, UHRF1, BICC1, DHX40, CEP290, POGLUT2, LOXL1, ACTR1B, DIP2A, TRIOBP, CDC14B, PIF1, CDC7, CENPW, APOOL, SNRNP200, TPP2, HJURP, CYS1, ZDHHC20, ZFP90, ACBD7, RPL3, LTB4R, USP48, NREP, MCM5, COQ2, EPHB1, PARP2, PFAS, POT1, CSE1L, RCN2, HNRNPLL, PDK1, ZSWIM8, ENO2, IPO4, PIBF1, ISOC1, MSH2, ZNF704, TBCD, FRY, MXD3, IDI1, E2F8, SLC25A46, INPP5B, EEA1, ZNF638, POGLUT3, SLC1A7, COPA, NUP98, XPO1, MCF2L, CENPH, NAA38, NCOR1, PNISR, PKD2, MNS1, PLCG2, WASHC5, RBMXL1, ABCB10, CEP112, LTBP1, ZNF326, TMEM87B, WDR70, IRF3, ARHGAP19, ARHGAP42, HERC1, GLE1, MBNL3, NSF, CDK14, ETV5, PRPF38B, IDE, RTN4IP1, C6orf89, PARPBP, TP53BP1, ABRAXAS1, CEP78, IFT81, MCU, SENP7, SEPTIN11, SLBP, OSBPL5, ARHGEF39, NUCKS1, ACER3, MTMR4, ERLIN2, SLC4A8, FBH1, TSPYL2, HP1BP3, RUMY4, WSCD1, SPTSSA, CCDC88A, YES1, DCAF10, CDCA8, SLC35A3, CNOT1, ADAM10, HYCC1, IFT80, AAK1, TMEM263, MELK, THNSL2, YY2, CLIP4, APLF, TRHDE, PRKAG2, PPP2R3A, HNRNPA1, SMCHD1, CDO1, PIKFYVE, STRN, ANO10, PHIP, SHC3, COP1, KNL1, CEP97, STAU1, CUL5, CLK1, PRMT3, PRPSAP1, NADSYN1, GEN1, PTGR2, SMS, PTBP3, CHPF2, PRKRA, CNTROB, C5orf24, DYNC1I1, GCN1, EXTL2, GNL2, HNRNPH3, GK, TYW1B, MAPK9, TMEM38B, ARV1, C2CD5, GINS1, MTOR, SLC7A2, QRSL1, CEP89, HNRNPUL2, DIMT1, KIF14, TAF4B, BSN, KRT8, ESCO2, ADSS2, FAABTP, ME2, XXYLT1, HERC3, NBPF1, RFWD3, CNKSR2, EBNA1BP2, PIGV, RASGRF2, IKBKB, PARN, RNF213, KAT2B, TARBP1, PIGF, TFCP2, HPF1, DHX29, COPG2, HOOK3, LDLRAD4, HUWE1, DPY19L1, EFR3B, EPM2A, AGK, ASPH, EXOC5, ENOSF1, CCDC15, EXO1, MAP3K7, SLCO2A1, ALG6, NSUN6, EPM2AIP1, FAM53B, PUM2, GTPBP2, ITGA4, ELOVL2, PLEKHH2, SYTL4, LDHA, ST6GALNAC3, USP8, MED14, TAF2, TSLIG3A, ZNF184, TIPRL, NUDT9, HIBCH, HSPH1, COG2, HLF, MTMR6, NMT2, RACGAP1, SLC46A3, MTA1, TMX4, CALM1, ESPL1, DPH6, DIAPH3, RALGPS1, FAM216A, EIF4E3, TROAP, DLGAP5, SELENOI, PON2, NDC1, TPR, NIPBL, TMEM129, BMAL1, CNKSR1, PBK, ANLN, USP24, BTAF1, SLC2A10, MASTL, RAB28, ERP44, NRDC, CCDC138, RRP9, IFT122, RUMY1, PDE6D, JPT1, SMARCA5, PCK2, C5orf15, KIAA0586, PCM1, LRBA, ABCB7, PAICS, POLD1, RAVER2, AMN1, GLMN, PTAFR, PPM1E, DDX3X, LZTFL1, PSAT1, UTP20, MON2, AP3S1, RBMX, MID1, PCNX4, CPSF3, MKLN1, OSBPL10, GNB4, USP13, DHRS2, HACD2, TPD52, URB1, CHD1L, PDS5A, UEVLD, SYNDIG1, ANO6, NASP, DEK, SACK1D, PPP2R3C, BOD1L1, AGTPBP1, CD24, OTUD6B, RALGAPA2, RECQL, NTM, REPS2, AHCYL2, HNRNPH1, OIP5, POP5, TBC1D31, WDR36, UAP1, SSR1, HYOU1, PRIM2, GATA4, RNF123, PRTFDC1, ADAMTS2, MYO6, SRSF6, NAV2, PPP1R35, LPL, CASD1, TEX15, SLIT3, IARS2, USP33, WNT5B, ATP6V0A2, PIMREG, DOP1B, CACNG4, TAFA5, MYH10, CGNL1, MAPRE1, WDR7, FAM221A, SLTM, HS2ST1, PTPN2, SOX8, NCAPH, SEPHS1, PIGX, SH3RF3, CADPS2, SLC22A4, KTN1, ANTXR1, ASH2L, CLCN3, CLGN, PIGW, INSIG1, MPP4, FANCI, SPG11, HSPA5, TTC28, DTD2, CGGBP1, BCL2, SEPTIN7, UBE2J1, UNG, SSR3, KCNAB2, EPS15, ADAM9, CMTM4, PARG, RFC2, ZWINT, IDH2, ACAD9, NFATC2IP, NUP35, TRMT9B, PTPN18, TTF2, CYP2R1, RABL2B, VAV2, LNP1, SDAD1, NPM1, NAV1, HAUS1, UBR1, ANKS6, DNMT3B, OSTM1, HPS3, TDP1, ZDHHC21, CAMK2N1, ATM, CACYBP, PHYKPL, SCN9A, SLFN11, AP3B1, THEM6, SPCS3, H2BC5, STAT1, HMGN5, PPL, GRAMD4, WDHD1, TTC21B, CKAP2L, ATG4C, ABHD3, NCAM1, CDK15, CUL3, ERO1A, HLTF, ITGA1, GPBP1, IDH3A, DNAJB11, PTP4A2, MANF, XPO4, XRN1, ST7L, BRCA1, SCYL3, STOX1, PRAF2, GPSM2, HAGH, SSU72, SEC63, SPIRE2, HERC2, MOSMO, POLR3E, XYLB, UPF3A, RCBTB2, PPIP5K1, COL11A1, REEP3, TLN2, TSNAX, GNAI3, PDLIM3, MRAS, NRARP, AMD1, ATP23, FAM120B, IMPACT, VPS50, SLC7A11, AGL, BRD7, ANAPC1, RABGAP1, CHRAC1, TMX3, PI4KA, DYNC1I2, RAD50, SEC23IP, MTFR1, RBL2, CCDC85C, NDC80, SHMT2, ROCK2, EIF5B, ZNF362, POC1B, MKI67, RBM25, CYP20A1, CRYL1, SCMH1, IGSF3, CALML4, DCAF7, SLC1A3, IQCK, FAM81A, UGGT2, PRR11, STRBP, ZC3H6, HEATR3, RBBP9, ZNF425, SP4, N4BP2, OAS3, FANCB, PAQR3, TDP2, CASP2, DPH3, C2orf69, CHCHD7, C1orf94, CUL4A, GUF1, CLIC4, MCUR1, CAMKK2, SLC44A1, PCLAF, USP28, STAT5B, EPG5, CEP152, SMARCC2, ATAD5, TRNT1, PSKH1, H1-10, GLCE, DDX50, MME, POLD3, TMTC4, R3HDM4, HMMR, STIL, PTK2, PSMC6, MTHFD1, ARL4A, PGM2, GCNT1, CKS2, DCAF13, FADS2, NCOA6, CDC6, XRCC1, SMC3, CD164, CDKN3, INTS8, SURF4, SLF1, RPS6KA5, GK5, TSPAN2, ATIC, CDCA3, ELMOD2, BLTP3B, CLNS1A, NUDCD1, METTL3, CCNC, STARD4, CIT, USP5, CYP1B1, RFC5, CABIN1, EML4, CTNNBIP1, CDC20, MAT2A, NOP53, HMGB2, UPF2, P4HA1, SMC6, PFKFB4, NEK1, CLTCL1, HMGCS1, PIH1D1, LRPPRC, DYSF, RUMY2, TMEM245, RIF1, LMAN1, VPS13C, PPIL1, CCNYL1, VPS35, RTKN2, HAUS4, SMC2, BDKRB2, ZNF280D, GINS4, SLC35A5, DOCK8, GDF11, H2BC12, TEX10, GATB, TTC7B, FH, CDC27, ACSL3, CCNF, RIC8B, ATP11B, TMEM71, VPS11, SEPTIN10, PIK3R3, C5, ANKRD28, SLC25A13, GSPT1, CLMP, THOP1, MXRA5, GNB1, SASS6, STRN4, TRAIP, CRIM1, NCS1, TIMM23, ALDH1L2, PUS7L, NXT2, CENPT, SPC24, NUP88, FAM149B1, EEFSEC, ARHGAP11B, LMO4, SPC25, NEK9, UBA6, MCM8, HAUS3, HSDL2, VDAC1, PLK1, C4orf46, COA5, DNAH1, AK4, PCMTD2, ARMC1, PRKCA, IWS1, R3HDM2, GALNT7, CKAP2, METAP1, MEIS2, CPM, MCCC1, TERF1, OXCT1, AFG3L2, IBTK, PLK4, SLX4, GNL3L, SHCBP1, E2F1, DZIP1, VAT1L, MYEF2, SEMA5A, TBC1D15, LYPLA1, NCAPG, NUBPL, QTGAL, BCLAF1, BCAT1, EEF2K, AASS, ECT2, GNG12, G3BP1, SKA1, FARP2, CPT1A, VPS35L, SERP1, GTSE1, ATP2A3, CAMKK1, ARIH2, DSC3, HERC4, ST6GAL1, LHPP, RARS1, PDE8A, TNPO3, C2CD3, CRAT, SSBP3, SLC25A24, CCNH, H1-0, SEC23A, ZNF528, CBX3, CKAP5, C9orf72, EP400, BRCA2, RNASEH2B, CEP44, TMEM161B, TRPC4AP, CARMIL1, RHOBTB3, H6PD, TXNRD3, MCM6, SDK1, FLRT2, BUB1, MAP3K20, MCCC2, UBASH3B, GOT1, COG6, PTPRB, LRRC40, CAD, ATXN10, LRP8, SELENOK, TRIP13, KLHL5, FPGT, IPO9, HK2, FAM167A, STRADB, GOLM2, ZFYVE16, GCA, VAC14, KLHL29, NARS2, PTCD3, IFT172, BLM, BRIP1, MICU3, RPL10A, TAF5, DHRS11, SNRNP27, CWF19L2, ASAP2, TOPBP1, PTTG1, RTTN, VMP1, BLMH, PDCD11, HDGFL2, G2E3, ATG2A, RSPH3, DYM, ABCA5, PI4K2B, DPYSL3, NAP1L1, SNCAIP, RAD21L1, CFAP418, PDIA4, RB1, HES6, PREPL, BTG3, TBC1D8B, SLC8A3, GLT8D1, ZW10, TMEM167A, CCDC92, TMEM168, DUT, DENND5A, ATG2B, VRK1, LTN1, PHF19, WDR26, RAD51AP1, KIF18A, BECN1, DCP2, CBR4, RPS6KB1, GALNT12, CCNB2, TDRKH, LIN9, ANKRD26, AP2B1, ATRNL1, FXR1, OXNAD1, ATG7, BUB3, ASB13, TCFL5, NDUFA5, CDC73, SFI1, DCLRE1A, ZBED11, IQCB1, IGF2BP2, RALGAPA1, TAX1BP1, ALDH4A1, CDC25C, SLC25A17, SLC25A43, DDX60, RBM12B, NEIL3, HOXC4, TIPE1, INCENP, GDI2, SLC16A7, ASRGL1, PUM3, KIAA1549L, KIF5B, NCAPD3, NPTN, H2AZ2, STK25, WDR17, RAB3B, PRPF3, TPCN1, GLRX, CTSO, NIPSNAP2, RMDN1, SLC33A1, DDX27, FASTK, PLD1, BCLAF3, ACADSB, SRSF5, USP45, MEPCE, RAB3GAP1, MRPL39, DZIP3, LBR, SCLT1, CENPE, E2F2, GPR85, RADX, AMPH, DYNC2H1, H2AX, ORC3, ING1, PRPS2, LAP3, KDM1B, H2AZ1, RMND1, PTGES3, BNIP3L, ERO1B, C17orf75, DOCK10, ODF2, HNRNPR, TBC1D5, MIB1, PAN2, CYYR1, PTMA, DUS4L, CTIF, CCNA1, BMP8B, IMPA1, PCBP3, PHF21B, ICE2, ALG8, PIK3R4, DNAH6, LAMP2, MSH3, NDFIP1, AGO1, LSS, NPTX2, STK26, DNA2, TMEM106B, P2RX1, FAM91A1, KIAA1143, DTD1, ZNF862, HNRNPL, SKIC3, MALT1, ANKRA2, SSPN, FAR2, NHLRC2, CCSAP, EPB41L2, ESYT2, PPIP5K2, ATP7B, GEMIN2, NSMAF, BTBD2, FGFR1, CLOCK, FBXO9, PDK3, EML1, ITPR1, QSER1, FTO, TPMT, SAP30L, UBFD1, AKT1, SMC1A, DENND6A, EIF4B, TAF1, ZZEF1, SMARCC1, ADGRA3, ZSCAN5A, NUDCD2, PLEKHH1, FKBP3, CLCN5, PRP4K, CAVIN3, KIF2C, PTPRG, SLC18B1, IPO8, PRC1, FOCAD, CDC50A, SGO1, MZT1, TBCK, HDGFL3, CENPC, CHRNA5, HMG20B, ARFGEF1, KATNB1, ARHGAP10, FIG4, RALGPS2, GNG7, EXOSC9, KNSTRN, AGPS, PIK3C2A, TUT4, ALCAM, CELF2, FBRSL1, XPO5, KPNA2, PIEZO2, DERA, SNAPC1, CPSF1, RNGTT, HSPA1B, NADK2, PLGRKT, SORT1, TM9SF3, ADARB1, ATPSCKMT, ZCCHC8, HAUS8, PTPN11, INTS3, DHX9, JAK2, ACTR2, NUP210, BIVM, CPS1, SLC6A17, PIK3CB, SRGAP2, VPS45, RPGRIP1L, ATP2C1, BCKDHB, KATNIP, CBX5, USP9X, SPSB4, TRIM66, KIF15, SCD, SEC24D, NUP85, NOL10, RWDD4, RCOR1, DYNC1LI2, C9orf40, ATOH8, DIP2C, SNX14, STX2, SLC39A8, DHX32, HNRNPA2B1, GAS2L3, RAB11FIP4, ASXL1, HEXD, DENND4A, GON7, FBXO48, CAT, DEPDC1B, LIG1, NETO2, UNC119B, PHLDB2, KIF20A, POLA1, TAF12, NPTX1, TTC19, SNAP23, GSAP, ACSF2, MAN2A1, UBR5, DARS2, MDN1, NUP205, ENOPH1, CREB1, HIF1A, AK9, RAB11A, GLS, MTHFD2, TXNDC12, FKBP5, PPP2R2C, GTPBP1, UBQLN4, IMPA2, SECISBP2, PSMD11, LARP1B, NSMCE4A, POLR1E, NMD3, PPP3CB, SKA2, DOCK1, ARHGEF25, UGP2, AHI1, H2BC18, SAPCD2, FAM241A, TMX2
Column: MCB.00626-16_zmb999101512sd3.xlsx-shCTRL_5FU_vs_shCTRL_DMSO-Unnamed_4
Caption: Supplemental material

Paper: PMC5472832 (part 1 of 3)
